Paper: PMC8150160
Source: Rummagene, which extracts columns of genes from supplementary tables. Genes are given as human symbols even where the study used another organism, and not in the table's order.

Column: bsr-41-bsr20204008.nxml--Predicted_target_genes
Caption: 71 eRNAs when comparing them with predicted target gene mRNA levels, as shown in **Table 2**  List of OS-associated eRNAs derived from enhancers in OVSLC44A3SLC2A1FLVCR1PXDNHOXD1HOXD3HOXD4HOXD8ID4MICBHCP5FOXP4HIVEP2FGFR1OPGIMAP4GIMAP6GIMAP7GIMAP8MAL2ZFHX4MAPK15GAS1NET1SYT7PAAF1NTF3FKBP4IFNGATP7BNEK3ZFP14ZFP82ZNF146ZNF260
Genes (33): GAS1, ZNF146, MAPK15, NTF3, SLC44A3, FOXP4, PXDN, ZFHX4, ZFP82, HOXD3, SLC2A1, HOXD8, NEK3, ZNF260, FLVCR1, MAL2, HOXD1, CEP43, HIVEP2, ATP7B, MICB, IFNG, SYT7, ID4, FKBP4, GIMAP7, PAAF1, NET1, ZFP14, GIMAP8, HOXD4, GIMAP4, GIMAP6
